Paper: PMC10700319
Source: Rummagene, which extracts columns of genes from supplementary tables. Genes are given as human symbols even where the study used another organism, and not in the table's order.

Column: 41398_2023_2662_MOESM2_ESM.xlsx-Table_S7-Supplementary_Table_S7_Module_membership_MM_and_gene_significance_GS_calculations_are_performed_for_gene_expression_in_the_core_module
Caption: GSE113834 (expression microarray), and GSE28521 (expression microarray), used for validation were integrated (Supplementary Table **S1**)  Supplementary Tables
Genes (374): PTPRN2, BAIAP2, CYRIA, KATNB1, CALM1, PTPRN, UCHL1, SCN3B, UNC79, NTRK3, FBXL2, CNTNAP5, MAGI1, NDRG4, GALNT17, PAK5, CSMD1, TMEM179, TDRKH, THRB, KCNB2, CACNA1G, PPP3CB, ENC1, SYNGR3, DLGAP2, NRXN3, SLC9A6, KIF3C, EFNB3, LRRTM1, NELL2, PRICKLE1, PHF24, SYT13, CLIP3, MYT1L, BRINP1, ADGRB2, ARHGAP44, APBA1, RASGEF1A, ADAM23, CACNA1E, LRRC73, SNAP91, WNT10B, ACTR3B, ATCAY, CACNG2, FAM131A, GRIN2B, LRRN2, PCNX2, DLGAP1, INPP5J, COL26A1, ADGRA1, PLPPR4, LRRTM4, FABP3, TRPC5, ACOT7, CEP170B, CNTN4, BMERB1, ADD2, FAM234B, TTBK1, MEGF8, CDK5R1, TMEM59L, GPR61, LHFPL4, HECW1, CAMK2B, NRSN2, ATP2B3, CA10, AMPH, EEF1A2, OPRD1, STX1B, PRKAR1B, CCDC177, MTUS2, TMEM130, KSR2, CAMKK2, SLC8A2, C11orf87, FAM241B, ARHGAP32, B4GALNT1, CALM3, MADD, RGS6, DCLK1, DOCK3, PPM1L, PLXNA4, NRXN1, SYP, AGBL4, GRM2, SRRM4, PTPRR, SLIT2, SYN2, CDH8, PGBD5, SYNGR1, BTRC, ABR, GNB5, ADCY1, HSPA12A, CHRNB2, DYNC1I1, KCNS2, TMEM178B, SGSM1, LONRF2, RAB3C, CLCN4, STX1A, PNMA2, IGSF21, GABBR2, CLVS1, SORCS3, FAM135B, CELSR2, DLG4, OPCML, SLITRK5, CACNA1B, NRSN1, CBLN2, CDK5, NRG3, RASGRF1, CHRM1, SLITRK3, DLG3, ACTL6B, RIMBP2, EPHA4, SLC6A17, SLC45A1, PRKCG, SULT4A1, CAMKV, KCNJ4, NRCAM, PAK3, C2CD2L, CHRM3, IQSEC2, TMEM63C, CNNM1, DAGLA, RAB3A, GRIN1, DPP6, SLIT1, GAS7, SMAP2, NCALD, CGREF1, PDE2A, ZC3H12B, GABRG3, BRINP2, B3GNT4, TMEM132B, LARGE1, SUSD4, LINGO2, KCNK12, PRDM8, GRIN2A, KIAA0513, ICAM5, CACNB3, KALRN, SEZ6L2, INKA2, BASP1, STK32C, AMER3, KCNQ2, MAP3K9, CACNA2D3, BSN, DNAJC6, ATL1, EMX1, AMIGO1, C1orf216, ADGRL1, ELAPOR1, CACNB1, SPTBN2, RAP1GAP2, B4GAT1, UNC13A, GPR26, PCDHGC5, RTN1, PGAP4, GLT1D1, KCNV1, RHOBTB2, L1CAM, CDK5R2, CNTNAP2, SLC8A3, PRKCE, KCNA2, NBEA, NDRG3, ARHGEF9, LRRC4, ELMOD1, YWHAG, SYT5, ENO2, LANCL2, EPHB6, KCNB1, SPRN, GNG3, SEZ6L, MLLT11, LNX1, PCLO, LRFN2, PNMA8A, KLHL29, GFRA2, RTN3, ASTN1, DOC2A, NPTXR, SLITRK1, SCN2A, GABBR1, GABRA3, AJAP1, SPTB, SYT3, TMEM266, DNM1, NOS1AP, LMTK2, RTN4R, GRIA1, SHISA9, AACS, SLC4A8, CADPS, KCNC3, CACNA1D, TMEM151B, SHISA7, STXBP1, PRDM2, RGS7, TMEM132D, LRFN5, SVOP, LRRTM3, VSTM2A, WASF1, PRRT3, SCAMP5, VAMP2, SYT7, KIAA1549L, PCSK2, CACNA1C, FRRS1L, INPP4A, CACNG3, CACNA1I, ADARB1, ATP6V0A1, ATP8A2, SV2A, FAXC, NETO1, ASPHD2, ADGRB3, MLIP, RAB15, FRMPD4, UBE2QL1, PPP2R2C, CFAP263, SLC12A5, CHL1, SLC60A1, NMNAT2, TENM2, DPF1, RIMKLA, CLSTN2, CNTNAP1, TMEM38A, CDKL5, GABRB3, ATP9A, UNC5A, LRRC4C, NSG2, RTN4RL2, CLSTN1, EPHA10, ADAM11, CHGB, MAGEE1, NELL1, SRGAP3, KCNC1, CADM3, C4orf50, ATP6V1G2, MYH10, GAP43, DPP10, TLN2, PIP5K1C, SCN8A, ANKRD34A, CAMK1D, CLSTN3, ARK2C, KCNF1, CCKBR, NUDCD3, GPRASP2, GRAMD1B, BMPER, RTN4RL1, WNK2, TAFA1, LINGO1, ATP2B2, CCNA1, AGAP2, RNF112, WSCD2, CRYM, RAB6B, PRMT8, CELF5, NEFL, PTPRT, PNMA8C, DRP2, ZDHHC22, TENM3, CACNG8, NGEF, TMEM198, DIRAS1, PRKCZ, PAK1, SORCS1, MOAP1, TMEM121B, KCND2, GRM1

Column: 41398_2023_2662_MOESM2_ESM.xlsx-Table_S8-Unnamed_7; 41398_2023_2662_MOESM2_ESM.xlsx-Table_S11-Unnamed_1; 41398_2023_2662_MOESM2_ESM.xlsx-Table_S12-Unnamed_1
Caption: GSE113834 (expression microarray), and GSE28521 (expression microarray), used for validation were integrated (Supplementary Table **S1**)  Supplementary Tables
Genes (11): MOAP1, SCAMP5, MAP3K9, GRAMD1B, PRKCE, EPHA4, SLC12A5, STXBP1, CALM3, KIAA0513, PAK1

Column: 41398_2023_2662_MOESM2_ESM.xlsx-Table_S13-Supplementary_Table_S13_Expression_of_10_DEmRNAs_and_1_DElncRNA_in_patients_with_autism_and_controls
Caption: GSE113834 (expression microarray), and GSE28521 (expression microarray), used for validation were integrated (Supplementary Table **S1**)  Supplementary Tables
Genes (10): MAP3K9, GRAMD1B, SCAMP5, STXBP1, MOAP1, CALM3, PRKCE, EPHA4, PAK1, KIAA0513
